Paper: PMC8812899
Source: Rummagene, which extracts columns of genes from supplementary tables. Genes are given as human symbols even where the study used another organism, and not in the table's order.

Column: pmed.1003897.s016.xlsx-Sheet1-Genes_from_the_black_module_identified_in_the_co-expression_network_analysis
Caption: Genes from the black module identified in the coexpression network analysis.Caption: N/A.(XLSX)  Click here for additional data file
Genes (625): RBM8A, EEFSEC, REXO1, RAB4B, SPTLC3, VPS37B, PRDM16, ARL3, FBXO38, TMEM185B, ALG9, CFDP1, ZNF414, TPPP, AP1B1, OSER1, TMEM201, COX15, CRACDL, MED25, ARV1, CD248, CC2D1A, ATG2A, MYO1C, PNKD, ZNF516, PLA2G4F, PARN, RRBP1, CIC, HSD11B2, WHRN, RIT1, SULT1A3, RAB3IL1, HR, CAMSAP3, BTD, GPT2, HSPG2, RAVER1, YTHDF1, RPTOR, TDRD7, SLC16A13, DNAJC11, CNTFR, ARSA, ARF1, MIMS2, KDM4B, SLC67A1, PNMA1, MUC2, ZNF184, SCG5, EHMT1, RFX1, WFIKKN1, BCAM, SULF2, DAGLA, SF3A2, MET, SF3B1, JUND, FZR1, AP5B1, SYT7, GPAM, TRIM26, ATP13A1, RRN3, CSTPP1, FCGBP, PIN4, LARGE1, IVD, SLC6A9, FAM222A, RPLP1, ITGB6, TTBK1, RAB11FIP4, SARAF, MBOAT7, HYLS1, MLLT1, AACS, TMLHE, WDR81, KCMF1, IFT70A, EPN1, DCTN4, VEZT, VPS41, AGRN, E2F2, OTULINL, PEX12, SLC18B1, OTOP2, PAIP2B, CCDC86, PACS2, ACADSB, SRCIN1, MLPH, PIGN, CASKIN2, DNAAF5, ESPN, HEATR5B, TLE1, MTNAP1, RAB11FIP5, PLCXD1, ITGA2, ZNF341, ATPAF1, INF2, SREBF1, RPP14, FOXK2, PQBP1, PPARD, SPIRE2, MECOM, GIPR, OXCT2, IHH, PDAP1, FZD5, PC, BAIAP2L2, AIG1, SPNS1, RNF20, RHOF, UBR1, BAG3, FBXO34, MED7, PAPSS1, TCEAL4, EPS8L2, EVPL, ECD, ERBB2, TSC22D4, TONSL, EFNA2, SMPD3, CBLC, RAB3GAP1, CNOT12, DHFR2, UPK3B, NDUFS1, FOXA2, CRNKL1, RAB1B, FXR1, SNAPC4, NBR1, ANKIB1, ADM2, ULK1, HEATR5A, EPPK1, ZNF469, RBMX, ZNF112, SDF4, KCNQ1, MTRR, DNAAF10, APOBR, MAP1S, MRPL12, TECR, ZNF823, BRD1, GTF2E1, IER2, YPEL5, C2CD2L, WDR11, ATP6V1A, PIM1, ABCB8, NDRG3, SEZ6L2, GMIP, MOSPD1, CARS1, AGK, KLF2, CHST1, ELL, SECTM1, ATP7A, SCAMP4, ST14, TMEM39A, FAM47E, FGD1, UBALD2, MACO1, PLVAP, PIK3R4, MYB, SUDS3, PCDHGA12, TRIM62, UBALD1, CDC42EP4, MTHFS, ATF6, CNDP2, B3GNT6, NCK1, FAM149B1, ATP13A2, FAM234A, MGME1, RASD2, SMAD6, ARHGAP39, GOLGA3, MCF2L, ACTB, CFTR, TM6SF2, DENND4C, MFAP1, ZFP62, SLC35F6, CTSS, GTF2IRD1, CLCN2, ARMCX5, HK1, RNPEPL1, VPS26B, FUT6, DOT1L, SLC37A3, KCNG1, MYD88, CHAD, TOX2, C11orf24, MEGF8, DISP2, GATA6, OPA1, DPP9, RFX2, DAZAP1, ARHGAP18, NNT, ASTE1, CAPN1, SHKBP1, IL17RA, TAPBP, ACHE, TXN2, SHPK, CCDC9, ZFYVE28, CCDC25, PITPNM3, FLII, GRN, RBBP9, OAF, CTDSPL, ZC3H18, P2RY2, B3GNT3, CLUH, NUDC, ANO8, VPS45, SPHK2, WIZ, ZNF503, COX16, INTS1, NACC2, RMND5A, AAMDC, BICDL2, NDOR1, KLF13, FBXL16, SNW1, DNM2, KCNQ4, DENND11, BLOC1S5, NELFA, CCDC121, REEP4, AP2A2, APEX1, VAV2, NOTCH1, BKGD, ZNF214, SPATA13, MIER2, CCDC88C, RTL6, CRYBG2, TMEM8B, ATP6V1B2, NAPA, HOOK2, PEX2, SCAF1, LSM10, EIF5, ATP2A3, FBRSL1, ZNF579, MTSS2, LASP1, SLC52A3, RAP1GAP2, ABHD15, WWC1, SLC20A2, STK40, ITGB4, CASZ1, MYO9B, PROM2, CDC42BPG, MAPK13, ERLIN2, SLC12A7, CAMTA1, LRCH4, NAA60, PAK6, TRPM4, FBXW11, MED15, CDK11A, GLIS2, PROSER2, PPP6R1, STAG2, ICOSLG, PRPF18, PHF13, CDX2, ABCA2, SHB, GNA11, AKT1S1, PNPLA6, EAF1, ZBTB7C, RCN1, ACO2, PRR14, DBF4B, RNASEL, LONP2, VPS37C, CHCHD10, XRCC4, G6PD, CDC42EP1, SACK1H, CDHR2, FOCAD, SCAMP2, PPP1R14A, PLEKHG6, SNX7, PPP1R15A, ACE, SF3B4, SHROOM2, TNFRSF1A, GNB2, CLIP2, EPHA2, BCR, MMP24OS, PEX14, MYH14, TMEM184B, BDKRB1, CANT1, TMEM242, FUT3, ADD3, CLPX, MYO15B, ZNF93, PRKD2, USF2, PTMS, SPTBN2, WDR48, CSK, ABTB2, SESN2, MED20, IDUA, PNPLA2, TRAPPC12, SEC22A, ZDHHC8, CEP70, RELL1, VTI1B, SSU72, ZFPM1, FASTKD3, VWA7, DHX37, MOSPD3, TTYH3, TMEM87A, BMP8B, FURIN, HECTD1, QTRT2, KYAT3, PLOD3, LAMC3, MYPOP, SOX12, AGPAT1, CYP20A1, BRI3, ARAP3, TMCO1, SLC2A1, HIC2, MMP15, NR4A1, PLBD2, FIG4, STXBP2, CTPS2, LTBP4, ZNF764, SHANK3, P4HA1, TMEM253, HSF1, UNC5B, ADAMTSL5, ARID3B, GIT1, SKP1, TJP3, BIVM-ERCC5, PRR5L, GLCE, SLC45A4, MICALL1, TNK1, CCNT1, SMIM5, SART1, SSH3, PHLDB3, DMWD, SCNN1A, AJM1, CCDC85C, ZNF813, MED23, HSDL1, FBXO46, CDK11B, ENTREP2, NECTIN2, FZD1, HADHA, RPS16, INPP5J, PARG, ZNF467, FBXL18, SMPD1, PTBP1, PCNX3, CEP170B, TIGD2, VPS35, EPN3, MYBBP1A, AP2A1, INCENP, TBC1D22A, TDRD3, FAF2, NKIRAS2, GGPS1, SLC6A8, MKNK2, LETM1, CDK16, ATF5, ARL4A, TPGS1, SRM, PER1, ZYX, LDAH, PAK4, WBP2, NACC1, TSPAN6, ARHGEF18, HOXA7, TMEM63B, AGPAT3, MARVELD3, ZNF628, ZC3H3, SCAMP3, TOLLIP, SLC7A5, RXRA, VAV3, MFHAS1, VWA5B2, MEN1, DDA1, THNSL1, GABARAPL2, MTA1, PLCB3, MROH1, MAPRE3, HSDL2, HCFC1R1, ZDHHC18, SLC27A4, COASY, AMZ2, CEP72, SLC22A1, SOD3, RELB, HNF1A, TLNRD1, LRP5, CSDE1, ZNF296, TIMM21, CDC25B, AQR, LRPPRC, MAN2B2, SHC1, LARS1, KLF4, RLF, GAK, UPF1, SERINC3, TMEM143, EDC4, ARF6, PLEC, TBC1D10B, GUCY2C, LRRC3, TTC1, ALG12, ARHGDIA, ZER1, MGLL, TSKU, LAMP1, FASN, AP3D1, MAP2K7, KLF16, GAA, MAP3K11, ABHD12, OTUD7A, SERINC2, MRTFA, NBAS, CBX1, GPR157, RARA, ACTN4, FOXD2, GMDS, TSC2, INTS2, ZSWIM9, CDHR5, OMP, IST1, DGCR2, SH3BP1, CLCN7, BPGM, LDAF1, ZNF362, LAMA5, SUSD2, PLXNB2, LRP10, GATAD2A, PCSK6, VCF2
